Gene lists read by software from the paper's tables and supplementary files (Rummagene). Names were converted to human gene symbols, whatever the organism studied; row order is not kept.

Genes (8): C5 SLC25A5 C9 SEMA4D C6 SUPT20H C4A C7
Column: 41467_2024_50553_MOESM1_ESM.pdf-9-Base

Paper: PMC11336075
